Paper: PMC9403432
Gene lists read by software from the paper's tables and supplementary files (Rummagene). Names were converted to human gene symbols, whatever the organism studied; row order is not kept.

Column: WJG-28-4221.nxml--Unnamed_0
Caption: if the authors could improve the outcome by demonstrating the differential expression of ANGPT1, ANGPT**2**  Detailed statistical results of differential expression analysis of angiogenesis markers in paired samples of hepatocellular carcinomaANGPT1ANGPT2VEGFAVEGFBVEGFCVEGFDPGFAFP
Genes (8): VEGFC VEGFB AFP ANGPT1 ANGPT2 PGF VEGFD VEGFA
